Paper: PMC9788100
Gene lists read by software from the paper's tables and supplementary files (Rummagene). Names were converted to human gene symbols, whatever the organism studied; row order is not kept.

Column: microorganisms-10-02485.pdf-18-Targets
Genes (15): IL6, ADRA2A, ADRA1B, ADRB1, CHRM2, CHRM1, MAOA, ADRB2, CHRM3, PTGS2, SLC6A2, PTGS1, ESR1, PGR, SLC6A3

Column: microorganisms-10-02485.pdf-18-Targets_1
Genes (15): RXRA, NCOA2, CHRNA2, IL6ST, SRC, IL6R, ALOX5, NCOA3, AR, ADRA1D, MAOB, BRCA1, SP1, ADRA2C, EP300
